Source: Rummagene, which extracts columns of genes from supplementary tables. Genes are given as human symbols even where the study used another organism, and not in the table's order.

Genes (8): MCL1, BCL2L1, CDKN1B, STK11, B2M, KRAS, NFKBIA, DAXX
Column: fmed-11-1403056.nxml-Table_2-Biomarker

Paper: PMC11263966
